Paper: PMC13657211 (part 2 of 2)
Gene lists read by software from the paper's tables and supplementary files (Rummagene). Names were converted to human gene symbols, whatever the organism studied; row order is not kept.

Column: mmc15.csv--Unnamed_0
Genes (1166): A1BG AAK1 ABHD16A ABHD17A ABI1 ABI3 ABR ABTB3 ACBD5 ACTB ACTR2 ADAM10 ADAM15 ADARB1 ADGRE5 ADGRG1 ADGRG3 ADIPOR2 ADRB2 ADRM1 AFF3 AGAP1 AGPAT5 AGTPBP1 AGTRAP AHI1 AHR AK5 AKAP17A AKNA AKR1C3 AKT3 ALOX5AP ANAPC11 ANK3 ANKRD27 ANXA1 ANXA11 ANXA2 ANXA2R ANXA4 ANXA7 AOAH APBB1IP APLP2 APMAP APOBEC3C APOL6 ARAP2 AREG ARF3 ARF5 ARHGAP31 ARHGDIB ARHGEF3 ARID1B ARID5A ARIH2 ARL15 ARL6IP5 ARPC2 ARPC3 ARPC4 ARPC5 ARRB2 ARSG ASCL2 ASPH ATP1B3 ATP2A2 ATP2A3 ATP2B4 ATP5IF1 ATP5MK ATP6AP2 ATP6V0C ATP6V0E1 ATP6V1E1 ATP6V1F ATP8B4 ATXN1 AUTS2 AXIN1 B2M B3GAT1 B4GALT1 BACC1 BACH1 BACH2 BAX BAZ2B BCL11B BCL2L11 BCL3 BEX2 BHLHE40 BIN2 BLOC1S1 BLTP1 BMAL1 BMP2 BNC2 BNIP3L BRK1 BSG BTBD6 BTF3 BTG1 C12orf57 C12orf75 C18orf32 C1orf174 C1orf21 CALM1 CALR CAMK1D CAP1 CAPG CAPN12 CAPN15 CAPN2 CAPNS1 CAPZA1 CAPZB CARD11 CARD16 CASK CASP8 CAST CCL3 CCL4 CCL4L2 CCL5 CCNH CCNI CCNJL CCNK CCNL1 CCPG1 CCR7 CD160 CD2 CD244 CD247 CD2AP CD300A CD38 CD3E CD3G CD44 CD52 CD53 CD55 CD6 CD7 CD74 CD83 CD8A CD99 CDC25B CDHR1 CDK2AP2 CDKN1B CEBPB CELF2 CENPX CEP78 CERCAM CERK CERS6 CFL1 CHI3L2 CHKA CHPT1 CHST12 CHST2 CIB1 CISD3 CKLF CLDND1 CLEC2B CLIC1 CLIC3 CLN3 CLSTN1 CLTA CLTB CLTC CMC1 CMIP CMTM6 CNN2 CNOT6L CNPY3 CNR2 CNTNAP2 COL6A2 COL9A2 COLQ COPE COPZ2 CORO7 COTL1 COX17 COX6A1 COX6B1 COX6C COX8A CREM CRIP1 CRIPT CROCC CRTAM CRTAP CRTC3 CRY1 CRYBG1 CSNK1D CSRNP1 CST7 CSTB CTBP1 CTBP2 CTDP1 CTDSP1 CTSC CTSD CTSS CTSW CX3CR1 CXCR3 CXXC5 CYBA CYFIP2 CYRIB CYTH4 DAB2 DAD1 DAZAP1 DBI DCAF7 DCTN3 DCTN4 DDIT4 DDOST DDT DDX39A DDX3X DDX6 DEK DENND6A DERL1 DGKD DHRS7 DHX15 DIAPH1 DIP2A DNAJA1 DNAJB1 DNAJB11 DNAJB6 DNAJC8 DNM2 DOCK10 DOCK5 DOCK8 DOCK9 DOK2 DPP7 DPP8 DPYD DSTN DTHD1 DTX1 DTX3 DUSP1 DUSP11 DUSP2 DUSP4 DYNLT1 EBP ECHDC2 EEF1A1 EEF1B2 EEF1G EEF2 EFHD2 EIF3E EIF3G EIF3L EIF4EBP2 EIF4G2 EIF4G3 EIF5A ELL2 EMB EMC6 EML4 EMP3 ENC1 ENPP4 EPDR1 EPG5 ERBB2 ERCC5 ERGIC1 ESYT1 ETS1 EVA1B EVI2B EZH1 F2R FAF1 FAM117B FAM169A FAM217B FAM241A FAM53B FBXO32 FBXO33 FBXO44 FBXO7 FBXW11 FBXW7 FCGR3A FCRL6 FDFT1 FERMT3 FES FGFBP2 FHIP2A FHIT FHL1 FKBP11 FKBP5 FKBP8 FLNA FLNB FLOT1 FLOT2 FLT3LG FOS FOSB FTH1 FTO FURIN FUT7 FUT8 FXYD5 FXYD7 FYN FYRD1 G6PD GAB1 GABARAP GADD45B GALNT1 GALNT10 GAS7 GATA3 GBP4 GCHFR GET3 GHITM GIMAP4 GIMAP7 GK5 GLCCI1 GLG1 GLIPR1 GLRX GNAI2 GNAQ GNAS GNG2 GNG5 GNGT2 GNLY GNPTAB GOLGA7 GOLIM4 GPR141 GPR183 GRAMD1A GRAP2 GRIK4 GRK5 GRK6 GSK3B GTF3C1 GUK1 GZMA GZMB GZMH GZMK GZMM H1-3 H1-4 H2AJ H3-3B HAPLN3 HAT1 HAVCR2 HBA1 HBA2 HBB HBG1 HBG2 HBP1 HCLS1 HDDC2 HDGFL3 HELZ HERC1 HES6 HEXA HGSNAT HIF1A HINT1 HIP1 HIPK2 HIVEP1 HLA-B HLA-C HLA-DMA HLA-DMB HLA-DPB1 HLA-DQA2 HLA-DQB1 HLA-DRA HLA-DRB1 HLA-DRB5 HLA-E HMGN2 HMOX2 HNRNPA1 HNRNPH2 HSH2D HSP90AB1 HSPA1A HSPA1B HSPA6 HSPB1 HSPH1 HVCN1 ICAM1 ICAM2 ID2 IDH3G IDS IER2 IER3 IER5 IER5L IFI16 IFI27L2 IFI6 IFITM1 IFITM3 IFNGR1 IFRD1 IGF2R IGFBP4 IGFBP7 IKZF3 IL10RA IL12RB2 IL18R1 IL18RAP IL2RB IL2RG IL7R IMMP2L INPP4A INPP4B INPP5A INSIG1 IQGAP1 IQSEC1 IRAK3 IREB2 IRF2BPL IRF8 ISG15 ISOC1 ITGAL ITGAX ITGB1 ITGB2 ITGB7 ITK ITM2A ITM2C ITPRIP IVNS1ABP JADE2 JAK2 JAZF1 JMJD1C JUND KANSL1 KCTD10 KIAA0319L KIF5C KIFC3 KIR2DL1 KIR2DL3 KIR2DL4 KIR3DL1 KIR3DL2 KIT KLF10 KLF11 KLF12 KLF3 KLF6 KLRB1 KLRC1 KLRC2 KLRC3 KLRG1 KLRK1 KTN1 LACTB LAIR2 LAPTM5 LARP7 LARS1 LASP1 LAT LAT2 LBH LCK LCP1 LDHB LDLR LEF1 LGALS1 LGALS3 LGALS9B LGR6 LIME1 LINGO2 LLGL2 LMAN2 LMNA LMNB1 LOC102724594 LPCAT1 LRIG1 LRMDA LRP10 LRPAP1 LSM10 LSM14A LSP1 LSR LTA4H LTB LYAR LYN MAD1L1 MAF MAFF MALT1 MAML2 MAML3 MAN1A1 MAP3K5 MAP3K8 MAPRE1 MAPRE2 MARCKSL1 MAT2B MATK MCL1 MCUB MECP2 MEF2A METRNL MICAL2 MICAL3 MIEN1 MIF MLC1 MLLT6 MMP23B MORC3 MPC1 MPG MPP7 MPZL3 MRPL10 MRPL14 MRPL41 MRPL57 MRPS9 MSN MT-ATP8 MT-CO2 MT-ND1 MT-ND2 MT2A MTFP1 MTSS1 MXD4 MYBL1 MYC MYH9 MYL12A MYL12B MYL6 MYO1F MYO1G MYOM2 NAA50 NAP1L1 NBEAL2 NCALD NCAM1 NCF1 NCK2 NCOA1 NCR3 NDUFB11 NDUFB2 NDUFB6 NELL2 NENF NFATC2 NFIL3 NFILZ NFIX NFKB1 NFKB2 NFKBIA NFKBIZ NHERF1 NIBAN1 NKG7 NME2 NMRAL1 NOL4L NOP53 NPC1 NPM1 NR4A1 NR4A2 NR4A3 NSMCE1 NSMF NUCB1 NUDC OCIAD2 OGA OGFRL1 OSBPL5 OSTF1 OXNAD1 OXR1 P2RY8 PABPC1 PACSIN1 PAFAH1B1 PAFAH2 PALLD PANK3 PARK7 PARP15 PARP8 PATJ PAWR PAXX PBXIP1 PCCB PDCD4 PDE3B PDE4B PDE4D PDE7A PDGFD PDIA3 PDIA4 PDZD8 PEAK1 PECAM1 PELI2 PET100 PFN1 PGAM1 PI4K2A PIAS1 PIGT PIK3IP1 PIK3R5 PIM1 PIM2 PIM3 PIP4K2A PITPNC1 PJA2 PKN1 PLAAT3 PLAAT4 PLCL2 PLEK PLEKHA2 PLEKHF1 PLK2 PLOD1 PLP2 PMAIP1 PNN PNPLA2 POFUT4 POLE3 POLR2G POLR2J3 POLR3GL POMP POU2F1 PPDPF PPIB PPIL2 PPM1G PPM1L PPP1CA PPP1R14B PPP1R18 PPP1R9A PPP2R2B PPP2R3C PPP2R5C PPP4C PRDM1 PRDX5 PREX1 PRF1 PRKACB PRKCA PRKCB PRKCD PRKCH PRKCQ PRKD3 PRKRA PRPF38B PRR13 PRR5L PRSS23 PRSS57 PSAP PSMA2 PSMA7 PTCH1 PTGDS PTGER2 PTK2 PTPN12 PTPN18 PTPN22 PTPN4 PTPRA PTPRC PTPRE PTPRJ PTRHD1 PXN PYHIN1 RAB11FIP4 RAB18 RAB22A RAB32 RAB4B RAB5IF RABIF RAC1 RAC2 RACK1 RAMP1 RAP1B RAP1GAP2 RAP1GDS1 RAPGEF1 RARA RASGRP1 RASSF4 RASSF8 RBL2 RBM18 RCAN3 RELB RELL1 REPIN1 REV3L RGS2 RHOA RHOBTB3 RHOC RHOG RHOH RIN3 RIPOR2 RLF RMI2 RNF130 RNF166 RNF167 RNF19A RNF213 RO60 RORA RPA2 RPL10 RPL10A RPL11 RPL12 RPL13 RPL13A RPL14 RPL15 RPL17 RPL18 RPL18A RPL19 RPL21 RPL22 RPL22L1 RPL23A RPL24 RPL26 RPL27 RPL27A RPL28 RPL29 RPL3 RPL30 RPL31 RPL32 RPL34 RPL35 RPL35A RPL36 RPL36A RPL37 RPL37A RPL38 RPL39 RPL4 RPL41 RPL5 RPL6 RPL7 RPL7A RPL8 RPL9 RPLP0 RPLP1 RPLP2 RPS11 RPS12 RPS13 RPS14 RPS15 RPS15A RPS16 RPS17 RPS18 RPS19 RPS19BP1 RPS2 RPS20 RPS21 RPS23 RPS24 RPS25 RPS26 RPS27 RPS27A RPS27L RPS28 RPS3 RPS3A RPS4X RPS5 RPS6 RPS7 RPS8 RPS9 RPSA RSL1D1 RSRP1 RTF2 RTN4 RUNX1 RUNX2 RUNX3 S100A11 S100A4 S100A6 S1PR1 S1PR5 SAMSN1 SAR1A SASH3 SATB1 SBK1 SCAMP3 SCML1 SCP2 SDCBP SDHAF2 SEC14L1 SEC23B SELENOT SELENOW SELL SELPLG SEM1 SEPTIN11 SERF2 SERINC1 SERPINB1 SERPINE1 SETBP1 SETD3 SF1 SFT2D1 SGSM3 SH2D1B SH2D2A SH3BGRL SH3BGRL3 SH3BP2 SH3KBP1 SHARPIN SHISA5 SIDT1 SIGIRR SIGLEC7 SIRT2 SIVA1 SKAP1 SKI SKIL SLA SLA2 SLC15A4 SLC16A7 SLC19A2 SLC1A4 SLC1A5 SLC25A26 SLC25A36 SLC25A38 SLC25A39 SLC25A6 SLC2A3 SLC38A10 SLC39A10 SLC44A1 SLC44A2 SLCO3A1 SLCO4C1 SLF2 SLFN12L SLFN13 SLFN5 SMAP2 SMARCD1 SMS SNF8 SNRPB SNW1 SOCS1 SOCS3 SORL1 SOX4 SPAG1 SPCS2 SPECC1 SPINK2 SPN SPOCK2 SPON2 SPRY2 SPSB3 SPTAN1 SPTBN1 SPTSSB SRA1 SREBF2 SRP14 SRPK2 SRSF4 SSBP2 SSBP3 SSBP4 ST3GAL4 ST8SIA6 STAM STARD10 STAT1 STAT4 STAT5B STIM2 STIP1 STK10 STK17A STK38 STK4 STOM STUB1 STX12 STX8 SUMF2 SUSD1 SYAP1 SYK SYNE1 SYNE2 SYNGR1 SYPL1 SYT11 SYTL1 SYTL2 TAB2 TAF10 TAGLN2 TAMALIN TBC1D10C TBL1X TBX21 TBXAS1 TC2N TCF25 TCF4 TCF7 TCIRG1 TEC TENT5C TERF1 TFDP2 TGFB1 TGFBR1 TGFBR2 TGFBR3 TGOLN2 TGS1 THEMIS2 THRAP3 TIAM1 TIE1 TIMP1 TKTL1 TLE5 TLN1 TMA7 TMBIM6 TMCC3 TMCO1 TMEM109 TMEM123 TMEM14B TMEM14C TMEM160 TMEM163 TMEM181 TMEM41B TMEM59 TMEM9B TMSB10 TMSB4X TNFAIP3 TNFRSF10A TNFRSF11A TNFRSF14 TNFRSF18 TNFRSF1B TNFRSF4 TNFSF12 TNFSF14 TNFSF9 TPM3 TPP1 TPT1 TRAF5 TRAPPC10 TRIM22 TRIM33 TRIP12 TRPC4AP TSC22D3 TSEN54 TSPAN4 TTC38 TTC7A TTN TUBA1B TXN TXNIP UAP1 UBB UBC UBE2H UBN1 UBR1 UBXN1 UHMK1 UNC119 UNC93B1 UPF3B UPP1 UQCR10 UQCR11 USP16 USP24 USP42 UST UTS2 UVRAG VAMP8 VCL VIM VIPR2 VPS26A VPS26B VPS37B VTI1A WAS WDFY2 WDR1 WHAMM WIPF1 WWOX XCL1 XCL2 YES1 YPEL1 YPEL3 YWHAQ YWHAZ ZAP70 ZBED4 ZBTB38 ZBTB44 ZBTB49 ZCCHC2 ZEB1 ZEB2 ZFAND6 ZFP36 ZFP36L2 ZFPM1 ZFYVE28 ZMAT4 ZNF100 ZNF217 ZNF296 ZNF335 ZNF428 ZNF600 ZNF655 ZNF683 ZNF75A ZZEF1

Column: mmc16.csv--Unnamed_0
Genes (1347): ABHD17A ABI3 ABR ABTB3 ACIN1 ACP5 ACTB ACTN4 ADA ADAM10 ADAMTS17 ADAP1 ADCY7 ADD1 ADD3 ADGRG1 ADGRG3 ADIPOR2 ADRB2 ADSS2 AFAP1L2 AFTPH AGAP3 AGK AGPAT2 AGPAT4 AGTPBP1 AHR AKIRIN2 AKNA AKR1C3 AKT2 ALKBH5 ANKRD12 ANKRD44 ANKS1A ANP32B ANTXR2 ANXA2 ANXA2R ANXA5 AOAH APBB1IP APMAP APOC2 APOL6 APPL2 ARB2A AREG ARF6 ARFGAP2 ARHGAP26 ARHGAP9 ARHGEF1 ARHGEF12 ARHGEF2 ARHGEF3 ARHGEF6 ARID2 ARID4B ARID5B ARIH2 ARL15 ARL4C ARPC2 ASH1L ASMTL ASPH ASPSCR1 ATAD2B ATF1 ATF3 ATG10 ATM ATOSA ATP1A1 ATP1B1 ATP2B1 ATP2B4 ATP5F1D ATP5F1E ATP5MC2 ATP5MC3 ATP5MK ATP6V0D1 ATP6V0E2 ATP8A1 ATP8B4 ATXN1 AUTS2 AXIN1 B3GNT2 B3GNT7 BACH1 BANP BAX BAZ1A BCAR3 BCAS3 BCL11B BCL2 BCL2L11 BCL3 BCL9L BCO2 BCR BGLAP BHLHE40 BID BIN2 BIRC3 BLOC1S4 BMAL1 BNC2 BPTF BRAF BRD10 BRD2 BRD4 BRD7 BST2 BTBD9 BTF3 BTG1 BTN2A2 BUB3 C12orf57 C12orf75 C16orf54 C1orf174 C1orf21 C20orf204 CALM1 CAMK1 CAMK1D CAMK4 CAMTA1 CAPG CAPN12 CAPN15 CAPZB CARD11 CARD16 CARD19 CASK CASS4 CBLB CCDC107 CCDC137 CCDC141 CCDC88B CCDC88C CCL3 CCL3L1 CCL4 CCL4L2 CCL5 CCM2 CCNH CCSER2 CD160 CD2 CD226 CD244 CD247 CD37 CD38 CD3D CD3E CD3G CD44 CD47 CD52 CD55 CD6 CD63 CD82 CD8A CD9 CD99 CDC42SE1 CDC42SE2 CDK13 CDKN1A CDKN2A CDYL CELF2 CEMIP2 CEP78 CERK CFL1 CGRRF1 CHCHD10 CHD1 CHD3 CHD6 CHD7 CHMP1B CHST11 CHST2 CHTOP CIAO2B CISH CITED2 CITED4 CKLF CKS2 CLDND1 CLEC12A CLIC3 CLK1 CLPP CLU CMC1 CMIP CNOT10 CNOT6L COG5 COL6A2 COL9A2 COMMD6 COP1 CORO1A COTL1 COX5A COX7C CPD CREBBP CREM CRIM1 CRTAM CRY1 CRYBG1 CSF2 CSK CSNK1G2 CST3 CST7 CTBP2 CTDSP1 CTNNB1 CTPS1 CTSA CTSC CTSD CTSW CTSZ CUL5 CX3CR1 CXCR2 CXCR3 CXCR4 CYB5B CYBA CYCS CYFIP2 CYRIB CYTH1 DAB2 DBI DCAF11 DCAF8 DDHD1 DDIT4 DDX39A DDX46 DDX6 DDX60 DEF6 DENND1C DENND2D DENND4A DGKD DHRS3 DHRS7 DHX9 DIAPH1 DIP2A DLG5 DLGAP4 DNAJA2 DNAJA4 DNAJB1 DNAJB6 DNAJC1 DNAJC5 DNLZ DNM1L DNM2 DOCK11 DOCK5 DOK2 DPF3 DPYD DTHD1 DTNBP1 DUSP1 DUSP2 DUSP4 DUSP8 DYNLT1 DYNLT3 DYRK1A DYRK1B E2F5 ECH1 ECI2 EEF1A1 EEF1B2 EEF1G EFHD2 EGLN2 EIF1B EIF2AK2 EIF3E EIF3G EIF3K EIF4A3 EIF4G2 EIF4G3 EIF6 ELF2 ELMO1 ELOVL5 EMB EML3 ENC1 ENO1 EPB41 EPS15L1 EPS8 EPS8L2 ERBIN ERCC5 ERF ERMP1 ERN1 ERVK3-1 ESD ESYT2 ETFB ETS1 ETV3 EVA1B EXOC4 EXT1 F2R FAM107B FAM53B FASLG FAU FBRSL1 FBXL20 FBXO34 FBXW11 FBXW4 FBXW7 FCGR2B FCGR3A FCMR FCRL3 FCRL6 FDX1 FEZ1 FGFBP2 FGR FHIP2A FHL3 FKBP11 FKBP5 FLNA FLOT1 FLT3LG FMNL1 FNBP1 FNIP2 FOS FOSL2 FOXJ3 FOXP1 FRMD4B FRYL FTL FUCA1 FUT8 FXYD5 FYN G3BP1 G3BP2 GADD45A GADD45B GADD45G GAK GALNT3 GAPDH GATA3 GATAD2A GATAD2B GBP2 GBP4 GBP5 GCC2 GCNT1 GEM GIMAP4 GIMAP7 GK5 GLA GLCCI1 GLG1 GLIPR1 GLRX GLUD1 GLUL GNA15 GNAI2 GNAL GNB1 GNG10 GNG2 GNGT2 GNLY GOLIM4 GPI GPR183 GPRIN3 GPSM3 GRAMD1A GRAP2 GRIK4 GRK5 GRPEL1 GSAP GSE1 GSK3B GSPT1 GSTM2 GSTP1 GTF3A GTF3C1 GTF3C5 GTPBP1 GUSB GZMA GZMB GZMH GZMM H1-3 H2AC6 H2AX H4C3 HAPLN3 HAVCR2 HBA2 HBB HDAC1 HDAC4 HDDC2 HDGF HEBP2 HELZ HERC1 HERPUD1 HERPUD2 HES6 HEXA HGSNAT HIC1 HIF1A HIP1R HIPK2 HIVEP3 HLA-DPA1 HLA-DPB1 HLA-DQA2 HLA-DQB1 HLA-DRA HLA-DRB1 HLA-F HNRNPL HNRNPR HOXA10 HOXA9 HPGD HS6ST2 HSP90AA1 HSPA1A HSPA1B HSPA4 HSPA6 HSPA8 HSPD1 HSPH1 HTATSF1 HUWE1 ICAM2 ID2 ID3 IDI1 IER2 IER3 IER5L IFI44 IFI44L IFI6 IFIT2 IFITM1 IFITM2 IFITM3 IFNAR2 IGF1R IGF2R IGFBP2 IGFBP7 IGFLR1 IKZF2 IKZF3 IL10RA IL12RB1 IL18 IL21R IL2RA IL7R IMMP1L IMPDH2 INO80D INPP4A INPP4B INPP5D INSIG1 IQGAP2 IQSEC1 IRAK1 IRF1 IRF7 ISCA1 ISG15 IST1 ITCH ITGA4 ITGA5 ITGA6 ITGAD ITGAE ITGAL ITGAM ITGAX ITGB1 ITGB2 ITM2A ITPKB ITPRIP JAG1 JAK1 JARID2 JAZF1 JOSD2 JUN JUNB JUND KANSL1 KAT6A KBTBD2 KCNAB2 KDM2B KDM6A KIF13B KIR2DL4 KIR3DL2 KLF12 KLF2 KLF3 KLF5 KLF9 KLHDC4 KLHL23 KLRB1 KLRC1 KLRC2 KLRC3 KLRD1 KLRF1 KLRF2 KLRG1 KMT2C KMT2E KRT81 KRT86 KRTCAP2 LAIR2 LAMTOR2 LAMTOR5 LAP3 LAPTM4A LAX1 LBH LBR LCORL LCP2 LDB2 LDHB LEF1 LFNG LGALS1 LGALS3 LGALS9 LGR6 LIMD2 LINGO2 LITAF LMBRD1 LMNA LPCAT1 LPIN2 LPP LRBA LRP10 LRRC8A LRRFIP2 LSM14A LSM2 LSR LTB LUC7L LY6E LYAR LYN LYST M6PR MACF1 MAD1L1 MAD2L2 MADD MAF MAFF MAML3 MAN1A1 MAP1LC3A MAP2K1 MAP2K4 MAP3K3 MAP3K8 MAP4 MAP4K5 MAPKAPK3 MAPRE2 MARK3 MAT2A MDFIC MED13L MED15 MEF2A MEF2C MGST3 MIA2 MICU2 MIDN MIF MLC1 MLLT6 MLX MMD MMP23B MMRN1 MORC3 MOSMO MOSPD3 MPG MPST MRPL10 MRPL55 MRPS21 MRPS9 MRTFA MS4A1 MT-ATP6 MT-ATP8 MT-CO1 MT-CO2 MT-CO3 MT-CYB MT-ND3 MT-ND4 MT-ND4L MT-ND5 MT-ND6 MT2A MTMR12 MTMR8 MTSS1 MVD MX1 MYADM MYBL1 MYC MYH9 MYO1F MYO1G MYO7A MYOM2 MZT2A N4BP1 NAA50 NACA NBEAL2 NBPF11 NCALD NCAM1 NCOA1 NCOA3 NCOR1 NCOR2 NDFIP2 NDUFA11 NEB NECAP1 NEU1 NF1 NFAT5 NFATC2 NFATC3 NFKBIA NFKBIB NFKBID NFKBIZ NHP2 NIBAN1 NICOL1 NIN NKG7 NME2 NMUR1 NOCT NOD2 NOL7 NOP53 NPC1 NPC2 NPM1 NR3C1 NR4A1 NR4A2 NRF1 NSMCE1 NUDT16L1 NUP153 OAS1 OAS3 OASL OGT ORAI1 OSBPL5 OSER1 OSM OSTF1 OXNAD1 P2RY8 PABPC1 PAFAH1B1 PAFAH2 PAK2 PAM PAN3 PAQR6 PARP15 PARP4 PARP8 PARVG PAWR PCBP3 PCNX2 PCYT1A PDCD7 PDE3B PDE4B PDE4D PDE7A PDK3 PDPR PDZD4 PDZD8 PEBP1 PELI2 PER2 PFKFB3 PFN1 PGK1 PHF12 PHF20 PHF5A PHLDA1 PHLDB2 PIK3IP1 PIK3R1 PIK3R6 PIM2 PIM3 PIP4K2A PITPNC1 PKM PKN1 PLA2G6 PLAAT4 PLAC8 PLCB1 PLCB2 PLCH2 PLCXD2 PLEK PLEKHA2 PLEKHB2 PLEKHF1 PLEKHG3 PLK2 PLP2 PLPP1 PLXNA4 PMEPA1 PML PNKP PNN PNPLA8 PNPT1 POLE4 POLR1F POLR2J3 POLR3E POMP PPA1 PPM1D PPM1L PPP1CA PPP1R14B PPP1R16B PPP1R18 PPP1R9A PPP2R2D PPP2R5C PPP4R3B PPP6R2 PPWD1 PRCD PRDX2 PRDX6 PREX1 PRF1 PRKAG2 PRKAR1B PRKAR2A PRKCA PRKCB PRKCE PRKCH PRPF6 PRR5 PRR5L PRRC2B PRSS23 PRSS57 PSAP PSMB10 PSME4 PSPC1 PTGDS PTGER2 PTGER3 PTGER4 PTP4A2 PTPN12 PTPN22 PTPN4 PTPRC PTPRE PTPRJ PTTG1IP PUM1 PUM2 PXN PYHIN1 PYURF QTGAL R3HCC1L RAB11FIP1 RAB11FIP4 RAB29 RAB5IF RAB8B RABAC1 RABEP1 RABGAP1L RABGEF1 RAC2 RALGAPA1 RALGDS RAMP1 RAP1B RAP1GAP2 RAP2B RAPGEF1 RAPGEF2 RASA3 RASGRP2 RASSF3 RASSF4 RASSF8 RBM33 RBM5 RBPJ RBSN RC3H1 RCOR3 RELB RELT RERE RESF1 RFX7 RGCC RGS1 RGS10 RGS16 RGS2 RGS3 RHOBTB3 RHOH RIC1 RILPL2 RIOK3 RIPK2 RIPOR2 RMC1 RMI2 RNF115 RNF130 RNF139 RNF145 RNF149 RNF187 RNF213 RNFT1 ROCK1 RORA RPA2 RPL10A RPL11 RPL12 RPL13 RPL13A RPL14 RPL15 RPL17 RPL18 RPL18A RPL19 RPL21 RPL22 RPL23 RPL23A RPL24 RPL26 RPL27 RPL27A RPL28 RPL29 RPL3 RPL30 RPL31 RPL32 RPL34 RPL35 RPL35A RPL36 RPL36A RPL36AL RPL37 RPL37A RPL38 RPL39 RPL4 RPL41 RPL5 RPL6 RPL7A RPL8 RPL9 RPLP0 RPLP1 RPLP2 RPS12 RPS13 RPS14 RPS15 RPS15A RPS17 RPS18 RPS19 RPS2 RPS21 RPS23 RPS24 RPS25 RPS27 RPS27A RPS27L RPS28 RPS29 RPS3 RPS3A RPS4X RPS5 RPS6 RPS7 RPS8 RPS9 RPSA RPTOR RRAD RREB1 RSL1D1 RUNX1 RUNX2 S100A10 S100A11 S100A6 S1PR5 SAMD9L SAMSN1 SAP30BP SAT1 SBDS SBNO2 SCAF8 SCAND1 SCLT1 SCML1 SCX SDCBP SEC11A SEC14L1 SEC16A SELENOK SELENOT SELL SELPLG SENP7 SEPTIN1 SEPTIN11 SEPTIN9 SERPINB9 SETD2 SETD3 SETX SFT2D1 SFXN1 SGSM3 SH2D1B SH2D2A SH3BP2 SH3BP5 SH3GLB1 SH3KBP1 SIDT1 SIGLEC7 SIK2 SIK3 SIMC1 SIPA1 SIRPG SIRT2 SLA SLA2 SLAMF6 SLC15A4 SLC1A5 SLC25A26 SLC2A4RG SLC38A1 SLC38A10 SLC44A1 SLC44A2 SLC45A4 SLC4A4 SLC9A1 SLC9A9 SLCO3A1 SLFN12L SMAD3 SMAD7 SMAP2 SMARCC2 SMC4 SMDT1 SMYD3 SNAP47 SNRNP25 SNRPD2 SNX29 SOCS1 SOCS2 SOCS3 SON SORL1 SP100 SP140 SPART SPIDR SPN SPOCK2 SPON2 SPPL2A SPPL3 SPRY1 SPRY2 SPSB3 SPTAN1 SPTSSB SQSTM1 SRA1 SREBF2 SRGAP3 SRGN SRPK2 SSBP1 SSBP3 SSH1 SSH2 SSR3 SSR4 ST3GAL1 ST3GAL4 ST6GAL1 STAG1 STAG2 STAM STARD3NL STARD7 STAT4 STAT5B STK10 STK17A STK17B STK25 STK26 STK38 STK39 STK4 STMP1 STRN3 STX3 STX4 STX8 STYK1 SUB1 SUSD6 SYNE1 SYNE2 SYNGR3 SYPL1 SYS1 SYTL1 SYTL2 TALDO1 TAMALIN TANC2 TAOK3 TASOR TBC1D10C TBC1D22A TBL1X TBX21 TBXAS1 TCF25 TEC TECR TENT2 TENT4B TENT5C TESC TET2 TEX14 TFDP2 TGFB1 TGFBR1 TGFBR2 TGFBR3 TGIF1 THEMIS2 TKTL1 TLE1 TLE5 TMBIM1 TMBIM6 TMC8 TMED3 TMEM123 TMEM131L TMEM147 TMEM14B TMEM14C TMEM163 TMEM219 TMEM238 TMEM263 TMEM43 TMEM50A TMEM71 TMIGD2 TMPRSS11E TNFAIP3 TNFAIP8 TNFRSF14 TNFRSF18 TNFRSF1B TNFRSF25 TNFRSF4 TNFRSF9 TNFSF10 TNFSF14 TNFSF9 TNIK TNKS TNRC6B TOGARAM2 TOMM7 TOP2B TOX2 TPD52 TPI1 TPST2 TPT1 TRAF3 TRANK1 TRAPPC10 TRAPPC9 TRIM24 TRIM33 TRIP12 TRPC4AP TSC2 TSC22D3 TSHZ1 TSPO TSPOAP1 TSPYL2 TSTD1 TTC21B TTC38 TTLL10 TTN TUBA1B TUBA4A TULP4 TUT4 TXN TXNDC16 TXNIP TYMP U2AF1 UAP1 UBA52 UBAP1 UBB UBC UBE2E3 UBE2F UBE2G2 UBE2H UBE2W UBR1 UBR4 UCP2 UGCG UHMK1 UNC119 UNC13D UNC93B1 URI1 USP24 USP25 USP28 USP3 USP36 USP42 USP46 USP47 USP7 UTRN UVRAG UXT VAMP5 VCL VEGFA VIM VIPR2 VPS13B VPS13D VPS37B VPS53 VPS54 VPS8 VTI1A WASHC3 WDFY2 WDR1 WDR20 WDR70 WDR83OS WDTC1 XAF1 XCL1 XCL2 XKR6 XKR8 XPA XPR1 XYLT1 YAF2 YBX3 YES1 YPEL3 YPEL5 YWHAZ ZAP70 ZBP1 ZBTB1 ZBTB16 ZBTB35 ZBTB7A ZC3HAV1 ZCCHC2 ZEB1 ZEB2 ZFAND2A ZFAND3 ZFHX3 ZFP36L2 ZHX2 ZNF143 ZNF236 ZNF24 ZNF487 ZNF600 ZNF683 ZNF831 ZNRD2 ZSWIM6 ZYX ZZEF1
